Paper: PMC10561395 (part 4 of 4)
Source: Rummagene, which extracts columns of genes from supplementary tables. Genes are given as human symbols even where the study used another organism, and not in the table's order.

Column: Table_3.xlsx-TCells_DEG-HGNC_symbol
Caption: expressed in >20% of the cluster, with |logFC| >0.25, and adjusted p-value <0.05 ( **Supplementary Tables 3**)  Click here for additional data file
Genes (635): SLC16A7, FXYD5, PDK4, RBPMS, CEBPB, SKIL, HSD11B1, ARNT, SHOX2, COL3A1, CACNA2D1, DNAJA4, RGL1, CXCR4, RASL11A, LARP6, FOXO3, TNFRSF1B, FGFR1, DDIT4, TCN2, GPBP1, IGFBP5, LTBP4, RND3, FCN2, ID3, SPTLC2, GNAI1, CD3E, DSEL, HAS2, NCK2, G3BP2, SERPINB9, SRSF5, INSIG1, ATP1B1, N4BP1, LAPTM5, CGREF1, ZNF292, CES1, ACIN1, COL4A2, APOD, NRIP1, PEAR1, COL5A2, CFLAR, GPX3, PSMB8, RUNX3, SLC26A2, LIMS2, AEBP1, CCN2, HTRA3, SRRM1, SH2D2A, COTL1, ITGBL1, PDGFRL, YBX3, PTPN2, NUPR1, SPARC, ITPRID2, CFD, VIM, SLC39A14, ARHGDIB, RBMS3, NSRP1, KLRB1, FAM107B, RSPO3, FKBP7, TAGLN, PTPRCAP, S100A4, THBS4, RASL12, H2AC20, RASSF8, IL11RA, LUM, NR2F2, CPZ, FMO2, TPM1, LGALSL, RSBN1L, F3, SERPINH1, LGMN, ANGPTL4, PROCR, RCAN1, FNBP1, RRAD, BAIAP2, DIPK2A, OSMR, RNF180, POSTN, GSN, RORA, ITIH4, TPPP3, THBS1, ELF1, APP, OTUD1, LAPTM4B, PNPLA8, ADM, SPON2, YTHDC1, LONRF2, SH3PXD2A, SELENBP1, FLRT2, KIAA0513, ITGA4, FABP4, RENBP, CD14, IFI30, PRICKLE2, GAS7, IKZF3, PDE4D, CTSA, PHLDB1, SULT2A1, ICAM1, TBX2, STC2, SZRD1, MOB3A, GK5, ATP8B1, SEMA3C, UBALD2, SVEP1, MXD1, DDHD1, IL6R, ZBTB38, COL6A3, IFI27, SOD2, DBN1, CD248, NID2, TNFAIP3, JDP2, SARAF, ECM2, ZC3HAV1, GASK1B, CCL19, MMP23B, PMAIP1, MFAP4, CCN5, FAM107A, FGFR2, S100A16, STK26, CHRAC1, CD48, SRPX, SLC25A25, STK17A, APOE, BST2, JPT1, CTSZ, CRIM1, CD53, SLC49A3, GPSM3, NHERF1, IQGAP1, SFRP2, ASAH1, VGLL3, TUBA4A, FBLN1, BMP2, IL2RG, HTRA1, BCLAF1, ITM2B, ARHGAP29, UBN1, NR4A2, NFIX, SLA, ARHGAP30, BIRC3, MGST1, CTHRC1, PLK2, COL12A1, TMEM123, RARRES1, TESC, DNAJB4, TGFB1, LAMC1, SFRP1, CUEDC2, ASPN, CPED1, GGT5, GATA3, TENT5A, ID2, RTL5, ARHGAP18, DPT, SNX18, SERPINB1, LGALS3BP, CD37, KLRK1, CST3, EPHB3, C7, TICAM1, GALNT7, CRTAM, SIRPA, PDE4B, ARL13B, TXNRD1, GASK1A, DAG1, FRZB, SLIT3, AKAP12, SECISBP2L, TGFB1I1, KIAA1217, CREB3L2, PEPD, ZFYVE16, CCN1, SLC39A8, UACA, NHERF2, PLIN2, PCDH17, CHD4, KLF13, P4HA2, KHDRBS3, EFNA1, COL6A1, RASA1, GNG2, SERPING1, MMP27, MFHAS1, REL, PTGS2, CD2, NDFIP1, CCDC80, CORO1A, CCL5, TM4SF1, ISG15, DBNDD2, GBP1, GPNMB, ANXA1, TAGAP, NDFIP2, SLC7A2, LIFR, PARD3, LFNG, TYROBP, IL2RA, SELENOM, SDC2, FXYD6, CCND1, OPCML, NUCLEOLIN, FAS, PLPP3, MSN, CPE, USP15, ADGRE5, ABRACL, NUB1, FMOD, PLS3, ACTR3, EBF1, ADAMTS4, TFPI2, C3, CHPT1, FOLR3, CYTH1, ADAMTS10, TPM3, FCGR3A, PDGFD, GEM, PLAU, PRDX6, RAC2, CD3D, MAP2K3, AK1, SPON1, STOM, EMILIN2, IFI6, EBF2, OLFML2A, GNG11, LCP1, ZFAND2A, LOX, BAMBI, SFRP4, NR4A1, THY1, SCARA3, ARSK, DUSP2, HERPUD2, CPXM1, ANKRD28, GNA13, TSC22D1, PDPN, PNRC1, CHD2, TSPAN11, TJP2, IGFBP6, KMT2E, SRGN, LAX1, PLP2, HNMT, UCK2, SRSF6, NFKB1, ALDH1A2, GNAQ, PDGFRB, IL1RAP, ID1, S100A6, COL16A1, CASP10, RGS1, SERPINF1, HSD3B7, MAPRE1, FNBP4, DCN, TCIM, NIBAN1, GZMA, PALM2AKAP2, SEMA3B, GAS6, PARD3B, BMPER, TIMP1, TRAF1, COL1A2, WDR86, GPRC5A, CSRP2, ABL2, COL5A3, LGALS3, ADGRD1, KLF4, ALDH9A1, IL4R, LPL, NDUFB1, LBR, ANPEP, POLM, CYTIP, RARRES2, CEBPD, STAT4, PRELP, ZFP36L2, LTBP1, CIART, TGFB2, GFPT2, GJA1, MYH9, RDH10, CTSH, CAB39, SOD3, USP2, APBB2, IGFBP7, HLA-DRA, RAB27A, AOX1, SMTN, DAB2, COL18A1, PLAC9, IL34, FZD1, EFNB1, ADORA2B, RBM38, DYRK3, CDC42EP2, SYNE2, ANKRD33B, KANK2, CD69, EFHD1, IL7R, RAB13, LSMEM1, INTS6, DKK2, CYP51A1, LDLR, RAP1B, GALK2, PNISR, MDFI, SPSB3, CRLF3, CTSW, PYCR1, BAG2, FOLR2, TAP1, MMP2, OTULINL, SOX9, RAMP2, MAFF, MSRB1, RHOH, COL14A1, LUC7L3, PHF13, SPART, FMNL1, TNXB, PLEKHA5, CLDN11, SCML4, FNBP1L, CTSC, CD74, EMP1, NAB1, PLXDC2, MAP1B, DHRS4, FSTL1, CLEC14A, OMD, CHPF, RAB8B, STX11, STK4, STK17B, MFAP2, ANKRD12, HMGB2, VCAM1, PER1, ENHO, GFRA2, VCL, SPRY4, PRF1, CD302, PRRX1, SH3D19, SAMD8, CHST3, PTPRC, LIMCH1, GLS, KLF5, AR, SMOC2, PGM5, CCSER2, ARID4A, B2M, FBLN2, GLIPR2, C1QTNF1, CDKN1B, RCN1, INPP5D, CTSS, EVA1A, NUS1, ITIH5, G0S2, PLPP1, ACKR3, SNAI2, IL6ST, PCDH19, ADAMTS5, ETV1, GIMAP1, CNTFR, PPARG, TIMP3, STAT1, EPS8, MFAP5, MYLIP, CREM, ARHGAP42, GPC1, ITPKC, ETS1, NR2F1, PTPN1, SAMSN1, CD83, MTUS1, PCOLCE, ZNF703, IGFBP2, PPP1R12A, BGN, NKG7, IRX3, GPR183, ITGB5, TNFRSF12A, ALDH1A3, NSD3, CDK2AP2, SRSF7, IRX2, ARC, LDHA, IL2RB, RSRP1, AHI1, EEIG1, ATP6V1C1, STMN1, PAPSS2, APEX1, FLI1, CAVIN3, MRPL52, CRYBG3, NDEL1, LYST, ARL4C, MBNL1, GNPNAT1, PNP, CRABP2, PPP1R14A, HCST, ATP2B4, HSPB6, PIK3R1, VCAN, SAT1, GSTM3, COX4I2, FAM167B, CNOT6L, CBR3, CXCL2, COLEC12, EVI5, MAP1A, ANKRD50, SPOCK2, LGALS1, ROBO1, PNN, APBB1IP, CAV1, DIAPH2, ARHGAP21, SNAPC1, CRISPLD2, CDC42SE2, KLF9, PRICKLE1, ZBTB41, ABHD5, CALD1, PMP22, IGF1, IRF2BP2, GRB2, FAM20A, COL1A1, TIMP2, EMP2, TMEM243, PTPRM, LOXL2, NEGR1, RCN3, CYP7A1, PTBP3, ADAM12, PTN, EZR
